Paper: PMC5117665
Gene lists read by software from the paper's tables and supplementary files (Rummagene). Names were converted to human gene symbols, whatever the organism studied; row order is not kept.

Column: pone.0166394.s013.xlsx-Sheet1-Human_orthologs
Caption: orthologs as a proxy for the zebrafish and mice genes we found 21 genes (**S5 Table**)  Genes showing differential expression in zebrafish and mice ovaries.The list of 21 human orthologs that were significantly upregulated by the 5 mg diet (downregulated by the 60 mg diet) in this study and also found to be upregulated by caloric restriction in the mouse ovary by Sharov et al. [3].(XLSX)  Click here for additional data file
Genes (21): ABCB1, ABCB11, ABCB4, ABCB5, AMACR, AMY1A, AMY1B, AMY1C, AMY2A, AMY2B, C10orf90, COL1A2, DECR1, DMRT2, FDX1, HSDL2, NRN1, SCLT1, SFPQ, SLC3A2, TNNI3K
